Source: Rummagene, which extracts columns of genes from supplementary tables. Genes are given as human symbols even where the study used another organism, and not in the table's order.

Genes (11): SNAI2 CDH1 MMP9 CDH2 VIM SNAI1 TWIST1 ZEB2 ACTB ZEB1 CAPN1
Column: main.nxml-Table_1-Gene_symbol

Genes (25): SLC5A1 MMP9 MMP8 CA1 DRD4 SLC2A1 ADORA2A ADORA3 MAP2K1 SLC5A2 CA14 SLC29A1 GBA1 ADORA1 CA12 ADORA2B MMP2 ADK SLC28A2 MMP13 F3 PARP1 MAPK14 CA9 CA2
Column: mmc1.docx-0-Common_name

Genes (25): LGALS9 LGALS1 MMP9 SLC29A1 ADORA2B MMP2 ADRA2C SLC28A2 TOP1 EIF4A1 CA2 SIRT2 LGALS7 CA12 ADORA2A LGALS3 MMP13 F2 ADORA1 ADRA2B F7 SLC5A2 SLC5A1 CA1 HSP90AA1
Column: mmc1.docx-1-Common_name

Genes (25): ADORA1 BCHE CA1 ADRA2B BCL2A1 SLC29A1 CA14 MMP8 GBA1 CA2 MMP9 DRD4 ADRA2A PRF1 CA12 MMP13 SLC2A1 MAPK14 SLC5A1 MMP2 SLC5A2 ADORA2A CA9 ADRA2C SLC28A2
Column: mmc1.docx-2-Common_name

Genes (24): ADRA1B CDC25C PDE9A DPP4 TERT HTR5A HCN1 DPP7 GPR142 PRKCQ HTR1D ADRB2 PLD2 PDE1C MPO DPP9 HRH3 PDE10A HCN4 HTR1F PLD1 DRD5 JAK3 EGFR
Column: mmc1.docx-3-Common_name

Paper: PMC11625137
